Source: Rummagene, which extracts columns of genes from supplementary tables. Genes are given as human symbols even where the study used another organism, and not in the table's order.

Genes (373): ABCA4, ABCC6, ABHD12, ACBD5, ADAM9, ADAMTS18, ADGRA3, ADGRV1, ADIPOR1, ADNP, ADSL, AGBL5, AHI1, AIPL1, ALMS1, ANK2, ANKRD11, APH1A, APOB, ARID1B, ARL13B, ARL2BP, ARL6, ARMS2, ASXL3, ATF6, ATOH7, ATP1B1, ATXN7, BBIP1, BBS1, BBS10, BBS12, BBS2, BBS4, BBS5, BBS7, BBS9, BCL11A, BEST1, C2, C3, CA4, CABP4, CACNA1C, CACNA1F, CACNA1H, CACNA2D4, CAPN5, CC2D2A, CDH23, CDH3, CDHR1, CEP164, CEP250, CEP290, CEP41, CERKL, CERS4, CFAP410, CFB, CFH, CHD2, CHD8, CHM, CIB2, CISD2, CLN3, CLN6, CLRN1, CNGA1, CNGA3, CNGB1, CNGB3, CNNM4, CNOT9, CNTN4, CNTNAP2, COL11A1, COL2A1, COL9A1, CRB1, CRX, CSPP1, CTNNA1, CTNND2, CTSD, CUL1, CUL3, CWC27, CYP4V2, DHCR7, DHDDS, DHX38, DIP2A, DMD, DRAM2, DSCAM, DTHD1, DYRK1A, EFEMP1, EIF4E, ELOVL4, EMC1, EN2, EP300, EP400, ERBIN, ERCC6, ETFB, EXOSC2, EYS, FAM161A, FBLN5, FLVCR1, FOXP1, FSCN2, FZD4, GABRB3, GDF6, GGNBP2, GIGYF1, GNAT1, GNAT2, GNB3, GNPTG, GPR143, GPR179, GRIN2B, GRIP1, GRK1, GRM6, GUCA1A, GUCA1B, GUCY2D, GUCY2F, HARS1, HDLBP, HK1, HMCN1, HMX1, HOXA1, HTRA1, IDH3A, IDH3B, IFT140, IFT172, IFT38, IFT54, ILF2, IMPDH1, IMPG1, IMPG2, INPP5E, INTS6, INVS, IQCB1, IQGAP2, ITGB3, ITM2B, JAG1, KAT2B, KATNAL2, KCNJ13, KCNV2, KDM5B, KDM6A, KDM6B, KIAA1549, KIF11, KIZ, KLHL7, KMT2C, KMT2E, LCA5, LRAT, LRIT3, LRP1B, LRP5, LZTFL1, MAK, MAPKAPK3, MAPT, MECP2, MED13L, MERTK, MET, MFN2, MFRP, MFSD8, MKKS, MKS1, MPV17, MTRFR, MTTP, MVK, MYO7A, MYO9B, MYT1L, NAA15, NBAS, NCKAP1, NDP, NECTIN1, NEK2, NEUROD1, NLGN3, NMNAT1, NPHP1, NPHP3, NPHP4, NR2E3, NR2F1, NRL, NRXN2, NRXN3, NYX, OAT, OFD1, OPA1, OPA3, OPN1LW, OPN1SW, OTX2, OXTR, PANK2, PAX2, PAX6, PCARE, PCDH15, PDCD2, PDE6A, PDE6B, PDE6C, PDE6G, PDE6H, PDZD7, PEX1, PEX10, PEX11B, PEX12, PEX13, PEX16, PEX19, PEX2, PEX3, PEX5, PEX6, PEX7, PGK1, PHF2, PHF8, PHYH, PITPNM3, PLA2G5, PLA2G6, PLK4, PNPLA6, POC1B, POGZ, POMGNT1, PPT1, PRCD, PROM1, PRPF3, PRPF31, PRPF4, PRPF6, PRPF8, PRPH2, PRPS1, PTCHD1, PTEN, RAB28, RANBP17, RAX2, RB1, RBP3, RBP4, RD3, RDH11, RDH12, RDH5, RGR, RGS9, RGS9BP, RHO, RIMS1, RLBP1, ROM1, RP1, RP1L1, RP2, RPE65, RPGR, RPGRIP1, RPGRIP1L, RRM2B, RS1, RTN4IP1, SAG, SCN2A, SDCCAG8, SEMA4A, SETD5, SETDB1, SHANK1, SHANK2, SLC24A1, SLC25A46, SLC38A8, SLC6A1, SLC6A4, SLC6A5, SLC7A14, SLCO1B3, SMARCA4, SMURF1, SNRNP200, SPAST, SPATA7, SPP2, SRD5A3, TBR1, TCF3, TCF7L2, TCTN3, TEAD1, TIMM8A, TIMP3, TK2, TLR3, TLR4, TLR6, TMEM126A, TMEM138, TMEM216, TMEM237, TMEM67, TNRC6B, TOPORS, TPP1, TREX1, TRIM32, TRNT1, TRPM1, TSC1, TSC2, TSPAN12, TTC8, TTPA, TUB, TUBGCP4, TULP1, TYR, UNC119, USH1C, USH1G, USH2A, USP7, VCAN, VIL1, VPS13B, WAC, WDFY3, WDPCP, WDR19, WFS1, WHRN, ZGPAT, ZNF408, ZNF423, ZNF513
Column: 41467_2024_49922_MOESM5_ESM.xlsx-Supplementary_Table_2-Supplementary_Data_2_The_list_of_374_targeted_genes

Genes (37): ABCA4, ABCC6, ACBD5, ADAM9, ADAMTS18, ADGRV1, BEST1, CDH23, CDH3, CEP164, CEP250, CEP41, CERKL, CERS4, DHDDS, DIP2A, ERCC6, EYS, KMT2C, LRP1B, MAK, MKS1, MYO7A, NEK2, NPHP4, PCARE, PCDH15, PDZD7, PHF2, PLA2G6, RIMS1, RPGRIP1, SPP2, TLR3, TULP1, USH2A, VIL1
Column: 41467_2024_49922_MOESM6_ESM.xlsx-Supplementary_Table_3-Supplementary_Data_3_The_43_sequeced_loss_of_function_variants_according_to_gene_annotation_in_both_macaques_and_humans; 41467_2024_49922_MOESM6_ESM.xlsx-Supplementary_Table_3-Unnamed_7

Genes (36): ABCA4, ABCC6, ACBD5, ADAM32, ADAMTS18, ADGRV1, BEST1, CDH23, CDH3, CEP250, CEP41, CERKL, CERS4, DHDDS, DIP2A, ERCC6, EYS, KMT2C, LRP1B, MAK, MKS1, MYO7A, NEK2, NPHP4, PCARE, PCDH15, PDZD7, PHF2, PLA2G6, RIMS1, RPGRIP1, SPP2, TLR3, TULP1, USH2A, VIL1
Column: 41467_2024_49922_MOESM6_ESM.xlsx-Supplementary_Table_3-Unnamed_21

Genes (28): ABCA4, ABCC6, ADGRV1, AHI1, APOB, BEST1, CDH23, CLN6, CYP4V2, DHCR7, DMD, ERCC6, EYS, FZD4, LRP5, MAK, MAPT, MKS1, NPHP3, NPHP4, PEX1, RDH12, RPE65, RPGRIP1, RS1, TK2, USH1C, USH2A
Column: 41467_2024_49922_MOESM7_ESM.xlsx-Supplementary_Table_4-Supplementary_Data_4_The_31_reported_putative_human_pathogenic_variants

Genes (371): ABCA4, ABCC6, ABHD12, ACBD5, ADAM9, ADAMTS18, ADGRA3, ADGRV1, ADIPOR1, ADNP, ADSL, AGBL5, AHI1, AIPL1, ALMS1, ANK2, ANKRD11, APH1A, APOB, ARID1B, ARL13B, ARL2BP, ARL6, ASXL3, ATF6, ATOH7, ATP1B1, ATXN7, BBIP1, BBS1, BBS10, BBS12, BBS2, BBS4, BBS5, BBS7, BBS9, BCL11A, BEST1, C2, C3, CA4, CABP4, CACNA1C, CACNA1F, CACNA1H, CACNA2D4, CAPN5, CC2D2A, CDH23, CDH3, CDHR1, CEP164, CEP250, CEP290, CEP41, CERKL, CERS4, CFAP410, CFB, CFH, CHD2, CHD8, CHM, CIB2, CISD2, CLN3, CLN6, CLRN1, CNGA1, CNGA3, CNGB1, CNGB3, CNNM4, CNOT9, CNTN4, CNTNAP2, COL11A1, COL2A1, COL9A1, CRB1, CRX, CSPP1, CTNNA1, CTNND2, CTSD, CUL1, CUL3, CWC27, CYP4V2, DHCR7, DHDDS, DHX38, DIP2A, DMD, DRAM2, DSCAM, DTHD1, DYRK1A, EFEMP1, EIF4E, ELOVL4, EMC1, EN2, EP300, EP400, ERBIN, ERCC6, ETFB, EXOSC2, EYS, FAM161A, FBLN5, FLVCR1, FOXP1, FSCN2, FZD4, GABRB3, GDF6, GGNBP2, GIGYF1, GNAT1, GNAT2, GNB3, GNPTG, GPR143, GPR179, GRIN2B, GRIP1, GRK1, GRM6, GUCA1A, GUCA1B, GUCY2D, GUCY2F, HARS1, HDLBP, HK1, HMCN1, HMX1, HOXA1, HTRA1, IDH3A, IDH3B, IFT140, IFT172, IFT38, IFT54, ILF2, IMPDH1, IMPG1, IMPG2, INPP5E, INTS6, INVS, IQCB1, IQGAP2, ITGB3, ITM2B, JAG1, KAT2B, KATNAL2, KCNJ13, KCNV2, KDM5B, KDM6A, KDM6B, KIAA1549, KIF11, KIZ, KLHL7, KMT2C, KMT2E, LCA5, LRAT, LRIT3, LRP1B, LRP5, LZTFL1, MAK, MAPKAPK3, MAPT, MECP2, MED13L, MERTK, MET, MFN2, MFRP, MFSD8, MKKS, MKS1, MPV17, MTRFR, MTTP, MVK, MYO7A, MYO9B, MYT1L, NAA15, NBAS, NCKAP1, NDP, NECTIN1, NEK2, NEUROD1, NLGN3, NMNAT1, NPHP1, NPHP3, NPHP4, NR2E3, NR2F1, NRL, NRXN2, NRXN3, NYX, OAT, OFD1, OPA1, OPA3, OPN1LW, OPN1SW, OTX2, OXTR, PANK2, PAX2, PAX6, PCARE, PCDH15, PDCD2, PDE6A, PDE6B, PDE6C, PDE6G, PDE6H, PDZD7, PEX1, PEX10, PEX12, PEX13, PEX16, PEX19, PEX2, PEX3, PEX5, PEX6, PEX7, PGK1, PHF2, PHF8, PHYH, PITPNM3, PLA2G5, PLA2G6, PLK4, PNPLA6, POC1B, POGZ, POMGNT1, PPT1, PRCD, PROM1, PRPF3, PRPF31, PRPF4, PRPF6, PRPF8, PRPH2, PRPS1, PTCHD1, PTEN, RAB28, RANBP17, RAX2, RB1, RBP3, RBP4, RD3, RDH11, RDH12, RDH5, RGR, RGS9, RGS9BP, RHO, RIMS1, RLBP1, ROM1, RP1, RP1L1, RP2, RPE65, RPGR, RPGRIP1, RPGRIP1L, RRM2B, RS1, RTN4IP1, SAG, SCN2A, SDCCAG8, SEMA4A, SETD5, SETDB1, SHANK1, SHANK2, SLC24A1, SLC25A46, SLC38A8, SLC6A1, SLC6A4, SLC6A5, SLC7A14, SLCO1B3, SMARCA4, SMURF1, SNRNP200, SPAST, SPATA7, SPP2, SRD5A3, TBR1, TCF3, TCF7L2, TCTN3, TEAD1, TIMM8A, TIMP3, TK2, TLR3, TLR4, TLR6, TMEM126A, TMEM138, TMEM216, TMEM237, TMEM67, TNRC6B, TOPORS, TPP1, TREX1, TRIM32, TRNT1, TRPM1, TSC1, TSC2, TSPAN12, TTC8, TTPA, TUB, TUBGCP4, TULP1, TYR, UNC119, USH1C, USH1G, USH2A, USP7, VCAN, VIL1, VPS13B, WAC, WDFY3, WDPCP, WDR19, WFS1, WHRN, ZGPAT, ZNF408, ZNF423, ZNF513
Column: 41467_2024_49922_MOESM8_ESM.xlsx-Supplementary_Table_5-Supplementary_Data_5_The_19_417_filtered_putative_benign_variants_based_on_allele_frequency_in_macaque_and_human_populations

Genes (350): ABCA4, ABCC6, ABHD12, ACBD5, ADAM9, ADAMTS18, ADGRA3, ADGRV1, ADIPOR1, ADNP, ADSL, AHI1, AIPL1, ALMS1, ANK2, ANKRD11, APOB, ARID1B, ARL13B, ARMS2, ASXL3, ATF6, ATOH7, ATXN7, BBS1, BBS10, BBS12, BBS2, BBS4, BBS5, BBS7, BBS9, BEST1, C2, C3, CA4, CABP4, CACNA1C, CACNA1F, CACNA1H, CACNA2D4, CAPN5, CC2D2A, CDH23, CDH3, CDHR1, CEP164, CEP250, CEP290, CEP41, CERKL, CERS4, CFAP410, CFB, CFH, CHD2, CHD8, CHM, CIB2, CISD2, CLN3, CLN6, CLRN1, CNGA1, CNGA3, CNGB1, CNGB3, CNNM4, CNTN4, CNTNAP2, COL11A1, COL2A1, COL9A1, CRB1, CRX, CSPP1, CTNNA1, CTNND2, CTSD, CUL1, CUL3, CWC27, CYP4V2, DHCR7, DHDDS, DHX38, DIP2A, DMD, DRAM2, DSCAM, DTHD1, DYRK1A, EFEMP1, EIF4E, ELOVL4, EMC1, EN2, EP300, EP400, ERBIN, ERCC6, ETFB, EXOSC2, EYS, FAM161A, FBLN5, FLVCR1, FOXP1, FSCN2, FZD4, GABRB3, GDF6, GGNBP2, GIGYF1, GNAT1, GNAT2, GNB3, GNPTG, GPR143, GPR179, GRIN2B, GRIP1, GRM6, GUCA1A, GUCA1B, GUCY2D, GUCY2F, HARS1, HDLBP, HK1, HMCN1, HOXA1, HTRA1, IDH3A, IDH3B, IFT140, IFT172, IFT38, IFT54, IMPDH1, IMPG1, IMPG2, INPP5E, INTS6, INVS, IQCB1, IQGAP2, ITGB3, ITM2B, JAG1, KAT2B, KATNAL2, KCNJ13, KCNV2, KDM5B, KDM6A, KDM6B, KIAA1549, KIF11, KLHL7, KMT2C, KMT2E, LCA5, LRAT, LRIT3, LRP1B, LRP5, LZTFL1, MAK, MAPKAPK3, MAPT, MECP2, MED13L, MERTK, MET, MFN2, MFRP, MFSD8, MKKS, MKS1, MPV17, MTRFR, MTTP, MVK, MYO7A, MYO9B, MYT1L, NAA15, NBAS, NCKAP1, NDP, NECTIN1, NEK2, NEUROD1, NLGN3, NMNAT1, NPHP1, NPHP3, NPHP4, NR2E3, NR2F1, NRL, NRXN2, NRXN3, NYX, OAT, OFD1, OPA1, OPA3, OPN1LW, OPN1SW, OXTR, PANK2, PAX2, PAX6, PCARE, PCDH15, PDCD2, PDE6A, PDE6B, PDE6C, PDZD7, PEX1, PEX10, PEX12, PEX13, PEX16, PEX19, PEX2, PEX3, PEX5, PEX6, PEX7, PGK1, PHF2, PHF8, PHYH, PITPNM3, PLA2G5, PLA2G6, PLK4, PNPLA6, POC1B, POGZ, POMGNT1, PPT1, PROM1, PRPF3, PRPF31, PRPF4, PRPF6, PRPF8, PRPH2, PTCHD1, PTEN, RANBP17, RAX2, RB1, RBP4, RD3, RDH11, RDH12, RDH5, RGR, RGS9, RGS9BP, RHO, RIMS1, RLBP1, ROM1, RP1, RP1L1, RPE65, RPGR, RPGRIP1, RPGRIP1L, RRM2B, RS1, RTN4IP1, SAG, SCN2A, SDCCAG8, SEMA4A, SETD5, SETDB1, SHANK1, SHANK2, SLC24A1, SLC25A46, SLC38A8, SLC6A1, SLC6A4, SLC6A5, SLC7A14, SLCO1B3, SMARCA4, SMURF1, SNRNP200, SPAST, SPATA7, SPP2, SRD5A3, TBR1, TCF3, TCF7L2, TCTN3, TEAD1, TIMP3, TK2, TLR3, TLR4, TLR6, TMEM126A, TMEM138, TMEM216, TMEM237, TMEM67, TNRC6B, TOPORS, TPP1, TREX1, TRIM32, TRNT1, TRPM1, TSC1, TSC2, TSPAN12, TTC8, TTPA, TUB, TUBGCP4, TULP1, TYR, UNC119, USH1C, USH1G, USH2A, VCAN, VIL1, VPS13B, WAC, WDFY3, WDPCP, WDR19, WFS1, WHRN, ZGPAT, ZNF408, ZNF423, ZNF513
Column: 41467_2024_49922_MOESM9_ESM.xlsx-Supplementary_Table_6-Supplementary_Data_6_The_HM_score_of_the_6_195_identified_missense_variants

Genes (345): ABCA4, ABCC6, ABHD12, ACBD5, ADAM9, ADAMTS18, ADIPOR1, ADNP, ADSL, AGBL5, AHI1, AIPL1, ALMS1, ANK2, ANKRD11, APH1A, APOB, ARID1B, ARL13B, ARL2BP, ARL6, ASXL3, ATF6, ATOH7, ATP1B1, ATXN7, BBS10, BBS2, BBS4, BBS7, BBS9, BCL11A, BEST1, C3, CA4, CABP4, CACNA1C, CACNA1F, CACNA1H, CACNA2D4, CAPN5, CC2D2A, CDH23, CDH3, CDHR1, CEP164, CEP250, CEP290, CEP41, CERKL, CERS4, CFH, CHD2, CHD8, CHM, CIB2, CISD2, CLN6, CLRN1, CNGA1, CNGA3, CNGB3, CNNM4, CNTN4, CNTNAP2, COL11A1, COL2A1, COL9A1, CRB1, CRX, CSPP1, CTNNA1, CTNND2, CTSD, CUL1, CUL3, CWC27, CYP4V2, DHCR7, DHDDS, DHX38, DIP2A, DMD, DSCAM, DTHD1, DYRK1A, EFEMP1, EIF4E, ELOVL4, EMC1, EN2, EP300, EP400, ERCC6, ETFB, EXOSC2, EYS, FAM161A, FBLN5, FLVCR1, FOXP1, FSCN2, FZD4, GABRB3, GDF6, GGNBP2, GIGYF1, GNAT2, GNB3, GNPTG, GPR143, GPR179, GRIN2B, GRIP1, GRK1, GRM6, GUCA1A, GUCA1B, GUCY2D, GUCY2F, HDLBP, HK1, HMCN1, HMX1, HOXA1, HTRA1, IDH3A, IDH3B, IFT140, IFT172, IFT38, IFT54, ILF2, IMPDH1, IMPG1, IMPG2, INPP5E, INTS6, INVS, IQCB1, IQGAP2, ITM2B, JAG1, KAT2B, KATNAL2, KCNJ13, KCNV2, KDM5B, KDM6A, KDM6B, KIAA1549, KIF11, KLHL7, KMT2C, KMT2E, LCA5, LRAT, LRIT3, LRP1B, LRP5, LZTFL1, MAK, MAPKAPK3, MAPT, MECP2, MED13L, MERTK, MET, MFN2, MFRP, MFSD8, MKKS, MKS1, MPV17, MTRFR, MTTP, MVK, MYO7A, MYT1L, NAA15, NBAS, NCKAP1, NDP, NEK2, NEUROD1, NLGN3, NMNAT1, NPHP1, NPHP4, NR2F1, NRL, NRXN2, NRXN3, NYX, OAT, OFD1, OPA1, OPA3, OPN1SW, OTX2, OXTR, PANK2, PAX2, PAX6, PCDH15, PDCD2, PDE6A, PDE6B, PDE6C, PDE6G, PDE6H, PDZD7, PEX1, PEX10, PEX11B, PEX12, PEX13, PEX16, PEX2, PEX3, PEX5, PEX6, PEX7, PGK1, PHF2, PHF8, PHYH, PITPNM3, PLA2G5, PLA2G6, PLK4, PNPLA6, POC1B, POGZ, POMGNT1, PPT1, PRCD, PROM1, PRPF3, PRPF31, PRPF4, PRPF6, PRPF8, PRPH2, PRPS1, PTCHD1, PTEN, RAB28, RANBP17, RAX2, RB1, RBP3, RBP4, RD3, RDH11, RDH12, RDH5, RGR, RGS9, RGS9BP, RHO, RIMS1, RLBP1, ROM1, RP1, RP1L1, RP2, RPE65, RPGRIP1, RPGRIP1L, RRM2B, RS1, RTN4IP1, SAG, SCN2A, SDCCAG8, SEMA4A, SETD5, SETDB1, SHANK1, SHANK2, SLC24A1, SLC25A46, SLC38A8, SLC6A1, SLC6A4, SLC6A5, SLC7A14, SLCO1B3, SMARCA4, SMURF1, SNRNP200, SPAST, SPATA7, SPP2, SRD5A3, TBR1, TCF3, TCF7L2, TCTN3, TEAD1, TIMM8A, TIMP3, TK2, TLR3, TLR4, TLR6, TMEM126A, TMEM138, TMEM216, TMEM237, TMEM67, TNRC6B, TOPORS, TPP1, TREX1, TRIM32, TRNT1, TRPM1, TSC1, TSC2, TSPAN12, TTC8, TTPA, TUB, TUBGCP4, TULP1, TYR, UNC119, USH1C, USH1G, USH2A, USP7, VCAN, VIL1, VPS13B, WAC, WDFY3, WDPCP, WDR19, WFS1, ZGPAT, ZNF408, ZNF423, ZNF513
Column: 41467_2024_49922_MOESM13_ESM.xlsx-Figure_2d-Figure_2d_Box_plot_showing_the_distribution_of_Neutrality_Index_values_for_IRD_genes_purple_and_ND_genes_blue

Paper: PMC11226599
